Paper: PMC9710780 (part 2 of 3)
Gene lists read by software from the paper's tables and supplementary files (Rummagene). Names were converted to human gene symbols, whatever the organism studied; row order is not kept.

Column: pone.0278155.s001.xlsx-Down-reg_DEG-L56CCb
Genes (1212): BRD1, ABCB9, ESCO1, HGSNAT, OSTM1, SOCS7, THADA, NEURL1, TRAF3, RBFOX2, WAPL, COL5A3, ZGRF1, NGLY1, KCNH1, TRPM2, SLC6A17, GON4L, ZNF354A, LZTS1, ATG14, GFRA2, PHF24, DNAJC24, EMC3, GAREM1, EP400, HK1, HOMER1, C2orf72, RABEPK, NCOA5, WDFY1, MXI1, ESYT2, RUSC2, PUS7, TYRO3, SGCD, ERI3, IFFO1, HOMER2, GPR155, LMTK3, RBM6, FGF9, BBOF1, ATAD2B, IQSEC3, KCNQ1, CASKIN1, CLINT1, HAGHL, WIPF2, CAMK1G, TRAPPC9, RAB15, STOX2, WDR31, SEMA5A, AGO1, SYNJ2, ST3GAL2, JAKMIP1, ZNF786, KCNN1, RXFP1, SUSD6, VGLL4, SH3RF1, CCDC28A, ADAM19, JPH1, TMEM132B, SERTAD2, FANCA, RIPK1, RNF112, PTPN3, IFT81, MSANTD2, DLGAP3, SRGAP2B, FBXW4, IFT43, FARP2, ETV6, MRPL33, TTLL11, RINT1, CRK, PKNOX2, EXOC7, PPARGC1B, ARHGAP39, CCDC57, SEMA4B, RALA, IFT122, MYO18A, PLCL2, TULP4, TMEM38A, ASIC2, DCLK1, CACNB4, UCK2, COQ4, ZSWIM5, UGGT2, TRIP4, MGAT5B, ARID1A, INTS9, SAMD8, NEU3, TRAPPC10, SERINC5, EPC1, XPC, LUZP1, GLYR1, TBC1D9, ADGRB1, COX15, C19orf12, CPLX1, ARRDC1, APBA2, HIVEP1, ZNF449, KANSL3, TTC7B, STK32C, SLC7A8, NEK10, CLDN12, ABR, TFCP2, PCNX4, TRIM44, SLC30A3, NPIPB4, GPR107, BCR, SH3GL1, UBAP2, WWP2, ADAM11, SLC36A1, PITPNM2, WDR11, LENG8, GBF1, KCNIP3, SLC43A2, BICDL1, RFTN1, METTL15, ST3GAL1, RAP1GAP, AGPAT5, SLC27A4, RSU1, HLTF, ATXN7L1, NASP, ZBBX, PALM, ATRN, SLC44A5, TPM4, ATG7, CDYL, MGLL, ZNF135, TECPR1, FAM193B, CTCF, BICC1, ETFA, CBFA2T2, HIBADH, CDR2, ZNF439, GABRD, KIAA0825, CFAP221, STXBP1, ETS2, PFKFB3, DRC4, MAST3, ZFP82, ERCC1, EFCAB6, DAG1, LYPD8, CDK5RAP1, PPME1, ZNF846, FANCM, TSC2, ST6GAL1, DHX57, PRKCE, NEXMIF, HS3ST2, MMP17, ZNF346, ADTRP, ARHGAP22, STUM, NFE2L2, PTPN11, PTCHD4, PACRGL, ANKRD27, MYO5C, TARBP1, COL16A1, KIF21B, MCCC2, PHF20, PDZD7, IQCH, INTS3, RPH3A, NFAT5, PAFAH1B1, SKIL, RFLNA, ERCC3, FAM78B, RBM4, BMPR2, SYTL2, YJU2B, CD276, ZNF25, DNAAF4, DGKZ, CSGALNACT1, PKD1, PGBD5, EVI5L, SNX30, PLEKHG5, TOM1L2, RAI1, PLEKHM1, BICRAL, ITPK1, CLK4, SOBP, ANKRD24, HNRNPL, ZNRF1, NUP85, SNRK, SLC35G2, STX3, ATP8B2, OSTF1, TRMT9B, ZNF609, POMGNT1, DLGAP4, SYT12, ECHDC2, KHDC4, UNC5A, UEVLD, RAB11FIP4, LRRN2, GLS2, GNB5, CLSTN3, PTPN5, MKX, PPFIA1, CCS, PLGRKT, TPCN1, HMOX2, PTH2R, POU2F2, PGBD1, ABCC5, WDR27, NOL9, COL24A1, FAM81A, PCSK1, CEP68, SYNDIG1, COMMD1, CMIP, CAMK2A, REEP2, NCOA6, DNAAF9, ZRANB3, PHACTR1, PPP1R13B, RHOT2, PPEF1, MAVS, TTC5, PIGU, HRH1, SCAI, MADD, NUS1, POU2F1, POP1, GNL1, STAG3, SLC39A11, C8orf34, ADGRB2, SETBP1, SAMD5, RGS7, MFHAS1, EIPR1, TNRC6C, PLOD2, PTPRJ, MAPK11, GMDS, SLC20A1, PRKCQ, FYTTD1, NAALADL2, DLGAP2, GABBR2, MTR, DNAJC5G, CLHC1, NREP, PLAG1, TRIM4, RAB40C, SHISA9, ATXN1, DNAJC16, RNF111, RNF38, POM121, ASTN2, NUP214, PHYKPL, USP32, EXOC1, JCAD, SHANK1, SNX8, MTOR, TMEM134, IQSEC1, STRN, CSGALNACT2, FTCDNL1, CEP43, CAMKK2, NPTX2, MAGI1, FAM76A, SLC8A3, SMAD3, CCDC24, KLHL22, COA1, ZNF385D, FBXO32, DDX10, DDHD1, TDG, ZFYVE21, NCK1, ZNF420, ACER3, RIMBP2, WDR12, CTTNBP2NL, SIDT1, ADAR, ZYX, AGO2, SPEG, FHL2, JAK1, ZC3H7B, RUFY1, SPRED1, KCTD1, KCNK10, DDI2, CERS5, BAALC, HDAC5, XYLB, ZNF589, SCARB1, HARS1, CHRM2, DENND5A, VOPP1, SAMD4A, SCN3B, RASSF5, MAP3K3, SRGAP2, SIN3A, MNAT1, DPH7, USP4, LHFPL4, NRG2, GOLGA8A, EPB41L4B, MGRN1, FHIP1B, UBE2J1, LARP4B, VGF, MLH3, ARMC2, MZF1, METTL16, SANBR, PTPRG, RPRD1B, ABCB10, GLE1, NRN1, FUT8, FBXW11, NAV2, TNK2, RAD54L2, PIGL, NR4A3, RABL2A, RAB7A, ADAMTS8, VCL, QTRT1, SYT5, SPATA7, GALNT2, KCMF1, PLXNA2, CORO2B, GIT2, DBF4B, CHSY1, NAGPA, CX3CL1, KIF3B, THRAP3, ZNF398, METTL6, SLC23A2, CSRNP2, TTYH1, WDR20, PID1, ZNF708, GNAI3, COG1, CACNG2, CRB1, SZT2, ZFYVE27, DNAJC6, PGAP2, HIVEP2, SF3B1, CENPP, EVL, SMG7, FAXC, UBE2QL1, TSEN2, CARF, DLEU7, MOGS, GPR158, MAFK, TMEM120B, RASGRF1, TACC2, ZNF331, SCAP, PRMT8, LRRC39, LURAP1, STX1A, MECP2, TAMM41, KSR1, TRIM54, SLC27A1, CEP57L1, URB1, TANGO6, KBTBD12, GALNT11, SKI, MMP24, SSBP4, FOXK1, FSTL4, DYNC2LI1, NTRK3, SREBF1, MINDY2, RAPGEF1, ZBTB46, CNIH3, NCOR2, FBXO31, ALG8, ATOSA, SLC11A2, GALNT17, ZFP2, GRIN2A, IP6K1, RBFOX1, MARCHF4, ZNF75A, BRSK1, GOLGA1, WNK2, GALNT14, NUAK1, VIPR1, ACTR3B, PIK3R1, ASXL2, RALGPS1, TNR, GFOD1, ACYP2, ELAPOR1, SPRY2, FLYWCH1, PUM3, KATNIP, RAPGEF4, PPP6R1, SPRED2, CACNA1G, MAML3, ZNF704, RNFT2, SCAMP5, STX2, CCSER2, ZSCAN5A, ADCY3, EIF4E2, MLXIP, ZSWIM6, PDE4B, DENND2B, MRI1, E2F3, AXIN1, SNX24, TMCO1, MAP3K12, TASP1, ATP8B1, C1orf21, CELF1, NCLN, GTF2H1, TBC1D12, DGKH, UBE2D2, PPP6R2, AHDC1, TAF4B, SEC22A, SOHLH1, SUMF1, RUBCN, MAPK4, SIL1, CCDC32, SLC8A2, VPS8, CORO6, SULT1A1, FBXO36, SHLD1, UST, PRICKLE1, ATCAY, SHLD2, ICA1, GGT7, GRAMD4, RIC1, ARPC2, PDE10A, PDE7A, POLA1, RAB26, MSH2, LPGAT1, TMEM168, PLEC, SLC9A8, CIRBP, MTMR12, ARIH2, CUX1, GMPS, RNFT1, PTPN9, UBE2O, ST8SIA5, SMURF1, SLC7A6, AP1B1, SNRNP70, APBB2, CABP1, TXNL4A, SARM1, MICU1, OVOL2, SYNPO, GIPC1, PPP1R14C, CAMSAP1, PDZRN3, PMM2, TAF2, FBXO27, CRYL1, BICD1, SLC2A6, NFKB1, MEF2D, CNNM2, GLCE, EFR3B, KCNH3, TET2, POLR1A, HDHD5, MAPK8, DYSF, FAM222B, ULK4, PTPRS, SVOP, IFT88, OCA2, ANO10, PPARD, EEIG2, KDM2B, LRP6, CEP83, BRCC3, RAB40B, DNMT3A, VKORC1L1, CSAD, SFI1, RNF24, ITGB1BP1, RMND5B, DENND6B, PPM1H, SPG11, MECR, BSN, ABLIM2, ST6GAL2, NR4A1, QRICH1, EPHA5, NPHP4, CYRIB, CCDC12, SPG7, C2CD3, ARK2C, SUN1, PXDN, HEATR3, TRNAU1AP, FBXW2, XKR4, PDE1B, REEP1, U2SURP, AMBRA1, CCM2, ILDR2, DCAKD, AREL1, NSMCE2, TFB1M, CCDC14, SPTLC1, POLR3B, GSG1L, IMMP1L, BMAL2, SGIP1, MAP6, SOCS5, ATG16L1, TUB, IFT54, KBTBD11, TLN2, LRFN2, DHTKD1, SPNS2, ARK2N, LDAH, XXYLT1, DYNC2I1, ZNF432, PRKCA, NPEPL1, ANKS3, NRBP2, DNAJC17, ASPSCR1, ZNF106, NOXA1, PIBF1, MCF2L, C4orf50, POMT1, FUS, AIG1, TNRC18, CYTH1, CDC14B, HRH2, TSPOAP1, NSRP1, TMEM87A, KDM4B, PHACTR4, HS2ST1, DHDDS, ATR, SCFD2, MAU2, MORN4, PHC1, B3GALNT2, DLG5, GRAMD1B, MSL1, RBM25, AZIN2, TVP23A, SORCS3, KIAA1671, SUMF2, MARK1, AACS, PHC2, CSNK1D, ANKS6, KLHL8, SAP30BP, ZFP64, SYNGR1, SP3, PPFIBP1, FHL1, PIP5K1C, KIAA1217, PSEN1, ELOVL6, SIRT5, WASHC5, FOXO3, SEMA5B, HM13, ZNF592, SCD5, INO80, PAAF1, CAMK4, ZNF652, SSTR2, ATP11A, EPS15L1, RAB11FIP3, OSBPL6, KIAA1549L, PPM1A, BRAP, ACTR2, RNF121, PLEKHG1, SLC25A25, MAL2, R3HDM2, BORCS5, MAP3K13, RGS6, PDZD8, FGF22, SLC75A1, RNF34, CDC42SE2, KPNA3, RHOBTB2, TRAM2, ELAVL2, ADGRA1, CYTH3, EXT1, SH3RF3, WWC3, MTG2, NUMB, GATAD2B, FNBP4, PLXDC1, MAST4, NOL10, PRMT7, NETO1, ATF7IP2, PITPNM3, MTMR4, TTC7A, BDH1, CHKA, SLC1A2, SUCLA2, CELF4, APLF, TEFM, ZNF667, MED27, NFASC, RPS6KL1, NIPA1, MYO19, CAMK1, CACNG3, NCAN, JPH3, BACE1, SLC1A1, PFDN1, RSPH3, MED14, IQCK, DNAJC11, NAB1, ORC3, MCHR2, NRXN3, UTP6, RC3H1, ZNF254, B9D1, METAP1, DNAH7, BBS4, RNF168, ADORA1, RIMS1, PPM1L, DLC1, C9orf85, SPTBN2, CYRIA, USP12, RNF175, ZBTB35, NTRK2, NAV1, FBXW8, CENATAC, TBC1D22A, ANAPC7, CNOT10, HMGXB3, TRAPPC12, SH3BP5, ZFYVE28, RRP1B, ZNRF2, MAPT, SLC13A3, DHX32, FAM120A, MCM9, RNF217, VSTM2B, UNC13A, FGGY, ACTN4, SMYD2, RAPGEFL1, PDPR, ZNF562, R3HCC1L, PRPF40B, SHC3, ZDHHC23, SECISBP2, SFXN4, PLEKHA6, CREG1, LRRC28, DDAH1, SRGAP3, PPP1R7, CTNNBIP1, BACH2, ERICH1, COL19A1, ANAPC5, ECHDC1, SLC68A1, KIFBP, BCL2L1, CPPED1, TRIM9, B3GAT1, SETD2, BRINP1, MSL2, NF1, CHP1, TBCA, BRSK2, DAP3, KLHDC10, RORB, FOXK2, SGSM2, C6orf62, NFIC, GPC1, MRRF, GPCPD1, TRPC1, PPP2R2C, ANKS1A, TMEM266, PRKCZ, CNOT6, CALU, MOK, TRAK1, KIF9, NFATC2IP, NECTIN1, ZNF236, KIFC3, EIF3K, AGAP2, MTMR3, MRPL45, BDP1, CHCHD6, ATP2B2, OSBPL10, RTN4R, RFC3, ZNF197, ADCY6, TSHZ3, TESC, ABL1, STX6, NCK2, SYNGAP1, ZNF441, PCNX2, OSBP2, GPM6B, AP1S3, MPPED1, CMC2, TUBGCP5, PRRC2B, ARSG, ARL13B, EXTL1, ERGIC1, TAMALIN, SLC22A10, TSLIG1, CMTM4, RCAN2, SRGAP2C, EML6, MROH1, NAPEPLD, DIP2B, ANKMY1, NOL4L, NEDD9, SMARCC1, CEP164, KCTD20, MICAL2, DGKI, ADD2, ARNT2, NFIX, RIMKLA, ZNF26, LATS1, FKTN, ZHX3, SYCE1, PDE6B, ZC4H2, SLC35D4, RTN4RL2, SYNPO2, SEC13, UNC13B, SDF4, NMD3, KLF7, ARHGEF2, FBXL12, DDX50, TCF20, TMEM178B, ANKRD7, MCM3AP, LIPA, PIGZ, MPRIP, NGEF, KIAA0232, RIMKLB, NCEH1, ZNF407, SCLT1, UNC45A, FARS2, ARHGAP20, SLC25A36, RPAIN, RTN4RL1, NPTX1, LPCAT3, MPG, NCALD, TOP3A, HNRNPD, NPTXR, HABP4, ADCY2, LINS1, IQSEC2, KCNAB1, CCDC191, ADCY5, ANXA5, SLC15A4, PNN, TPCN2, PPP1R3E, CNTN3, TMEM175, MTMR1, SFPQ, FBXO16, TRAPPC13, TECPR2, OTUD7A, ZFR2, FAM184A, KCNMA1, MFAP3, GSE1, JARID2, DNM2, SPOP, GK5, PHACTR3, NUMBL, DHRS7B, SYT16, URI1, LIN52, SRP54, SH3PXD2A, KIAA1549, PALM2AKAP2, CERS4, VSIG10, AKIRIN1, ETV1, SEC14L5, FBXO11, ARNT, KIF3C, SNX32, CRYM, WSB1, PRKRIP1, FAM168A, AP3B2, ARHGEF7, GRID1, VWA5B2, KDM3B, CAMTA1, USP37, AGBL4, TET3, RPN1, SPIRE1, AFAP1, MARK2, WWC1, ZNF76, LCLAT1, CHRD, KIAA0319L, SHANK2, PTPRB, RIC8B, KCNN2, PPP1R16B, CTTNBP2, STX18, PDE4A, ACBD3, VASH1, MAN2C1, ERCC8, PI4KA, BCL11A, SMIM8, PITPNA, GAB2, ZBTB4, RPRD2, TMCC1, CARNMT1, SLC12A6, SPPL2B, INTS10, PTCH2, PAIP2, LUC7L2, RPGRIP1L, MINK1, SH2B1, UVSSA, KIF17, MTHFD1L, XPO6, KIF5C, HDAC4, CACNB1, NLN, KLHL42, HSD17B12, SIRT2, TRMT61B, MSH3, MOB3B, LRRC8B, RBMS1, MAP4, EPN2, CCZ1B, DNAAF11, PPP2R5E, FSIP1, SBNO1, MARCHF2, RANBP10, KMT5B, ASCC2, TBL1XR1, ACAD9, SORBS1, DENND3, KCNB1, TAF1, ASAP2, ANKRD33B, HIPK2, SLC25A37, CACNA1A, GABRG3, MED15, RAB30, RAB37

Column: pone.0278155.s001.xlsx-Down-reg_DEG-In-Rosehip
Genes (229): CACNA1A, MGAT4C, RBM4, ZNF609, FAM78B, ULK3, FAM81A, TRAPPC13, NECAB2, RIPOR2, PIGL, FBXW4, ABL2, PKD2, HDAC9, TASP1, BCL11B, MTG2, CHRD, NETO1, DOK5, GABBR1, CEPT1, GABPB2, SETBP1, RNF34, GBF1, BACE1, FRAS1, LTN1, PRKRIP1, MB21D2, MAP1LC3A, ZHX3, SLC43A2, ZCCHC17, SLC4A8, GTF2H1, GALNT7, HES4, CRH, FNIP2, MICU1, PLPPR4, FAM174A, EPB41L1, CBLN4, IFT54, TBC1D19, ZRANB3, UNC13A, TCAIM, HS3ST5, FAM131A, OSBPL10, TRPC3, PDSS1, ARSG, ATCAY, PRMT8, LIN52, NOS1, IQSEC3, PHTF1, BRD1, RNF175, GIPC1, GNB5, PLD3, PHC1, ANO1, VKORC1L1, IP6K1, PTPRS, HDAC5, USP32, GPLD1, TRANK1, GOLGA1, DENND2A, CENPP, SPOP, CDKL2, EPHB2, NARF, UNC5B, MARCHF4, EVA1C, RGS7BP, PRKAA2, GPC1, TMEM132B, LRRFIP2, ERC2, LCORL, RAPGEF1, NASP, BACH2, EXT1, ZNF589, MTCL2, GFOD1, RBMX, SH3PXD2A, ATXN7L1, ANKRD55, TMEM168, GPR107, TLE2, BICDL1, GABBR2, KIAA0232, GMDS, DAP3, GRIK2, TRMT9B, M6PR, ARID1A, ETFA, POGZ, RIC8B, CEP43, ELMO1, RUBCN, RAPGEFL1, TSPAN9, ASXL1, CMC2, TECPR2, RIC3, TTC8, MARK4, CNNM2, SNX32, SLC16A2, CLEC2L, CDH20, GRIN2A, NIPSNAP2, SV2C, CACNA1B, GPR63, GLDN, L2HGDH, OSBP2, HIVEP1, FGF9, RGS12, ULK4, B3GAT1, KLHL22, PDE10A, GALNT18, PIK3C2A, MTMR7, FREM1, RHOT2, SYNDIG1, UBE2N, RIMS1, SHANK2, RFLNA, CAND2, MCU, ADCY8, RAP1GAP, SCN2B, CDC5L, SPRED2, VSNL1, TFCP2, SLC35F3, PRKCE, LPGAT1, RAB11FIP4, ACER3, GPATCH8, XPO6, DRC4, ST3GAL1, LNPK, CLSTN2, UGGT2, PCSK7, CHKA, MAP2K1, KATNBL1, PILRB, PRPF40B, GREB1, TANGO6, DYNC2LI1, ZNF883, PAAF1, ANTXR1, MAML3, GOLGA8B, ZNF462, CAMKV, GRAMD1B, PNMA3, DHDDS, RABEPK, RIMBP2, ATP2B2, GPRASP1, SULT1A1, GOLT1B, AJAP1, EFR3B, RABGAP1, PITPNM2, SRRM4, RALA, DNMT3A, ANKMY1, PGBD5, SIL1, RPS6KL1, CDC14B, SHLD2, RBM6, PTCHD4, INVS, ANKRD10, ACYP2, HNRNPL, JAM2, SLC25A36

Column: pone.0278155.s001.xlsx-Down-reg_DEG-In-VIP
Genes (84): CIRBP, ZBTB16, PNMA3, IGSF11, RIMBP2, GABRG3, EVL, GALNT18, SGK1, RGS7BP, PTPRJ, KCNIP1, KIF26B, SPATA7, ICA1, TMEM178B, SFPQ, DCC, TASP1, ARHGAP20, ITPR1, MAPK4, HDAC8, ENTREP2, BICDL1, ADCY8, ENOX1, TMEM132D, XKR6, SREBF2, CFAP221, SORCS1, PKP2, HS3ST5, BRINP1, PDZD2, NCALD, CRH, SVOP, SPRED1, SOBP, ELOVL6, UNC13A, SAMD4A, ACYP2, MAP3K13, CHCHD3, NPTXR, AHI1, SRPK2, LIN52, RARB, KLHDC10, SLC8A3, CNR1, TRPC1, EPHB1, VWC2, SRRM4, PLPP4, SCAMP5, INTU, TARBP1, GPATCH8, FAR2, SLC13A3, CLSTN2, RANBP17, ZER1, SLC4A3, SHC3, ZFR2, NAV2, AGBL4, SLC25A48, FOCAD, AGO2, GMDS, GGT7, STRBP, JARID2, PIP5K1B, SPRED2, NR3C1

Column: pone.0278155.s001.xlsx-Down-reg_DEG-In-Reelin
Genes (205): SGK1, MSH3, KNDC1, RAB7A, C2CD5, MYO5A, PDE8A, SCG3, GRAMD1B, CABP1, TFCP2, TMEM132B, NR6A1, SCFD2, SLC29A4, AIG1, ELP2, PRPF40B, ATP1B3, PRKRIP1, UPF3A, TRANK1, ZNF292, CNNM2, BDH1, EEA1, TRAPPC9, PRDM5, TMEM132D, RYR2, EPHB1, SORCS3, CCNY, FAM81A, SLC1A1, SRRM4, SH3RF1, CACNA1A, NASP, AGBL4, CDK13, VEZT, GSTA4, CDC14B, RFLNA, CEP164, SLC13A3, SOS2, COL12A1, RPS27A, HGSNAT, ADCY8, SEC61A2, NETO1, IBTK, CDH9, ANO4, PDE10A, ZNF573, MTR, THRAP3, AP1S2, PHTF1, CHD9, TMEM178B, PIP5K1B, SLC25A36, DDX50, MYO6, RIMS1, ADAM33, MEGF11, PRMT8, RIC3, BCL11B, IGF1, RNF150, PIP5K1A, TRAK1, PAAF1, NCALD, NDUFA10, MROH1, ST7, SLC41A2, PGP, AK5, AP2B1, CUL3, SIK3, GLMN, EPM2A, FOXJ3, SPRED2, RABEPK, CMC2, CPLANE1, ZNF518A, SPATA7, SAMD4A, RBM6, APBA2, IMMP2L, SPRED1, GNPTAB, MTOR, GALNT11, QTRT1, ARID1A, SHC3, GAS7, PIBF1, HDAC5, CNTNAP4, RPL10, SPIRE1, LRP12, ACTR3B, MICU2, TLE2, ELMO1, NUS1, ENTREP2, MAP1LC3A, CENATAC, RASGRF1, RAB3C, INVS, GNB5, LRRFIP1, PPFIA1, KCNS3, PCNX4, UNC13A, SCAI, ABCC5, PPP4R3B, MYRIP, UGGT2, AGO3, RGS7BP, SLC4A8, GPC1, HIVEP2, GRK4, EXOC1, CASK, CCDC57, ANKRD55, SHANK2, GOLGA8B, ZMAT4, XPA, VWC2, NAALADL2, DPH6, SIPA1L1, MGLL, NRG2, PTPN9, CNIH3, KMT2C, HNRNPL, TTC8, RAB11FIP4, BCL2, PITPNM3, ARID5B, MTHFD1L, ARFGEF2, GALNT7, CAMK1D, BICD1, PHC2, CA5B, NSMCE2, CERS4, EXT1, TRMT10B, REX1BD, RAI1, TARBP1, MARCHF11, GAD2, TTC28, DIP2C, ABCA5, PPP6R2, BACH2, CDH11, JAK2, FOXN3, NPTXR, ICA1, CDK19, DNAJC10, LRRC39, SVOP, SFPQ, SNRNP70, SLC8A3, GABRG3, KCNIP1, ZSWIM6, GRIK2

Column: pone.0278155.s001.xlsx-Down-reg_DEG-In-PV_Basket
Genes (458): ZBTB20, DENND2B, LRP8, ST8SIA5, SMURF1, HGSNAT, LYPD6, EPM2A, GPC1, HUNK, PTPRO, PLXNC1, ELAPOR1, EFR3B, GFOD1, TBC1D22A, ABR, YJU2B, PTPRE, TUBGCP5, DLGAP1, NMNAT3, WNK2, DUSP10, SHC2, VWC2, HDAC8, HS3ST2, GALNT17, DPP6, RCAN1, ZFP64, GRIPAP1, CFAP221, USP25, TPM3, PI4KA, GSE1, TMEM132C, ECHDC2, MAST2, METAP2, CHD5, ABCB9, CMTM8, ZNF462, KIF26B, IQCK, ULK3, ERCC1, TRAPPC9, LIN52, PRICKLE2, SRRM3, MACF1, NARF, ANKRD44, RAI1, ETFDH, KMT5B, HFM1, ZHX3, SCARB1, RABEPK, RTN4RL1, FGGY, GRAMD1B, PPP2R5E, LPP, SUSD4, BDH1, EXOC1, ATP6V0A1, VPS35L, CFAP46, TMEM108, TAMM41, KLHDC10, TRANK1, VGF, WDR20, SLC8A3, DLGAP4, CYFIP1, CEP164, ENTREP2, LUC7L, HSD17B12, DENND5A, GGT7, ARMCX4, SHLD2, DSCAML1, IFT54, SETBP1, FAM184B, FBXW4, TPK1, SUMF1, SFPQ, PTPRN2, CALN1, SLC25A26, SHC3, CHKA, AFAP1, ZNF658, SCFD2, KSR1, OSBPL10, EVA1C, CLIP1, CLEC2L, SYN2, AMOTL1, FAM78B, PGBD5, RALA, PLD3, USP13, NAALADL2, AGPAT4, DNM1, SGK1, SLC35F3, TTC7B, SLC25A37, TRMT9B, HDAC5, CHD9, COL26A1, ARK2C, LRRFIP1, FMN1, FARSB, ELMOD1, TFCP2, TASP1, PDE10A, ARIH2, SPPL2B, GALNT11, RNF24, TMEM120B, NCK2, COL4A2, ALMS1, MPC1, CACNA1D, PHKB, TRIM44, USP32, SRGAP2B, SLC25A16, BACH2, KIAA1549L, ZNF721, PTPN9, PCSK6, GRIP2, MARCHF4, CKMT2, ARSG, GPR158, ABLIM2, SCAMP5, OBSL1, TMEM259, MAP1LC3A, CELF1, BICRAL, ACER3, MAN2C1, C8orf34, CEP68, GOLGA8B, CDH7, PIP5K1B, SLC7A6, RIMBP2, PITPNM2, MSH3, GMDS, ZFR2, RBFOX2, TANGO6, GPM6B, PHC2, NFATC2IP, ARID1A, ZNF532, EML6, RFLNA, RNF175, OSBPL3, ARHGAP20, MTMR1, NFX1, GAB2, DLG5, SPRED2, UPF3A, RCOR3, NSD1, SLC7A8, CYRIB, PHF21B, SIPA1L3, ADAMTS17, WIF1, SLC1A2, GIPC1, MAST4, STARD13, RAB11FIP4, PPP6R2, METTL24, ANKRD55, PITPNC1, ATXN7L1, SDK1, EPS15L1, GRIK3, CDR2, FOXRED1, INPP5B, MYO9B, CEP83, TMEM132B, ZNF641, FGF13, UNC13A, CUX1, HECTD2, DBF4B, PITPNM3, SRGAP3, OSBP2, SLC25A42, PRMT8, TENM3, ABCB8, GON4L, RASGRF2, AGO4, SH3PXD2A, UGGT2, VAV2, GTF2IRD1, BABAM2, MTG2, PACSIN2, DTWD2, DNMT3A, APBB2, KIFC3, ARHGEF11, TSPAN9, FAM81A, FAM222B, VPS9D1, MAP3K13, SH3RF3, MAPK8, PTPRS, VPS53, AP2B1, ATP8B2, MAN1C1, PHC1, CDC14B, PRKRIP1, ALK, MTHFD1L, FAM110B, SRSF4, PIGL, ABTB3, KCNAB3, APBA2, ACYP2, SPTBN4, CLSTN2, GRK4, NIM1K, SH2B1, MICU2, CEP43, ICA1, MOB3B, MSRB3, SERGEF, SOX5, PRKAG2, RASGRF1, FNBP4, DNAJC6, CARS1, DNAAF9, TAOK3, CAMK1D, SPG7, KAZN, MED15, BICD1, PNN, LYPD6B, PLEKHM1, DCLK1, JAK1, CIRBP, SLC27A1, MROH1, TMEM132D, SRPK2, SMG6, TAF1, TNR, KCND3, FNIP2, BDP1, ZC3H8, KCNIP2, PDE7A, ICA1L, WSB1, SLC6A17, CCDC149, ARHGEF10L, MRRF, ELOVL6, SGSM2, REX1BD, OSBPL6, ATXN1, CMC2, TTLL11, SLC4A8, PHF20L1, PCNX2, GREB1, SNRNP70, GALNT7, PHACTR3, GAREM1, CACNG2, DHDDS, SPTB, SPRED1, MICAL2, BEND6, ADK, LRRC8B, MCC, SRRM4, TTC8, RPS6KL1, SVOP, ANKMY1, AMBRA1, ST3GAL1, DLC1, FGF9, PPARGC1B, CENPP, ETS1, GABRB3, BICDL1, ABCA10, MPPED1, GPI, SLC25A36, MTMR4, POMT1, ZNF609, ANKRD29, BAALC, CACNA1B, PCSK7, TRIM9, ADCY2, PAAF1, LDAH, NR2C1, RTF1, PRKCE, FOXN3, ZNF821, CNTNAP3, FBLN7, PTPRJ, NTM, BCL11A, KCNMA1, RNFT2, CLEC16A, KLHL22, CACNA1A, KIAA0319L, GIT2, ATCAY, ANTXR1, MTFMT, OGDH, ARNT2, MAP2K1, CIT, RBM6, TOX2, CERS4, RAPGEF5, PPM1H, EVL, TLE2, PRKN, ABHD18, AJAP1, MYO1E, BCL2, SLC25A12, SKIC8, MAPT, SPOCK1, R3HDM2, ACTR2, GSAP, CTTNBP2, GNA12, INVS, LCLAT1, TARBP1, CORO6, TTC39C, SHANK2, SPATA7, CCDC57, EXOC7, RAPGEFL1, CENATAC, JARID2, GYS1, CAMK2A, LRRC39, AEBP2, NEK7, CHRD, IQSEC1, MAPK8IP3, OSGEP, SHANK1, RIC8B, SARM1, MRPS25, NOXA1, SORBS1, REEP1, DDX17, FUS

Column: pone.0278155.s001.xlsx-Down-reg_DEG-in-PV_Chandelier
Genes (433): HSD17B12, BCAT1, MPHOSPH9, MTM1, TUBE1, R3HDM2, SOS2, HOMER1, SARM1, MFSD11, DNAAF11, DDX17, KLHL5, FBXL4, NR2C1, USO1, KANSL3, TENM3, MAP1LC3A, BRWD1, PAMR1, PARD3, SMURF1, FASTKD2, GALNT17, SIL1, GSAP, CNOT2, RBMX, COA1, SLC4A8, MTMR12, MTR, PRICKLE1, BICRAL, BCL2L13, PTPRM, NR3C1, ZNF337, ZNF704, WDPCP, SPRED2, SPPL2B, AGL, BPTF, TRPC1, VPS9D1, CCDC57, GLMN, ELMO1, DHX32, FRMD4A, ST8SIA4, NRSN2, CELF1, BCL11A, CCPG1, RAB3GAP2, SUCLA2, NFIB, TSTD2, BDH1, TM2D3, REV3L, ELMOD1, CEP63, PIGL, RASA2, WWC2, STK39, TAX1BP1, FAM78B, ACTR2, PRKCE, ZNF804B, RNF175, PRPF8, HDAC9, RASGRF2, LRRFIP1, ARHGAP44, VTI1A, PPME1, DLC1, RAB7A, TTC8, TMTC1, GRIK2, ELOVL7, DUSP16, OSBPL6, ZBTB35, LRRFIP2, USP25, PIP5K1A, SPATA2L, IPO9, UBE2K, ADCY2, SOX5, TYW1B, NSMCE2, DGKD, ATRX, BLTP3A, TTC17, KIAA0232, KLF12, CALN1, HDAC5, GAPVD1, NOXA1, CLCN4, EVL, SPOCK1, YTHDC2, UNC79, PCCA, RASGRF1, SRPK2, PIBF1, FOXRED1, PACS1, GON4L, RNASEH2B, FNDC3A, MYRIP, CDC14B, SLC4A4, TTL, ORMDL1, P2RY14, PITPNA, RTF1, SPAG16, PPARGC1B, HLTF, OSBPL3, UGGT2, RAPGEF1, UNC13A, IFT172, NT5C3A, PHF20L1, RTN4RL1, FGF9, ARSG, MPC1, SLC25A16, RIC8B, RCOR3, TBC1D5, ANKRD28, PPP3CC, ICA1, CLTC, TMEM145, SULT1A1, SCG2, DNAAF9, GPR149, HM13, CASD1, BMPR2, ETFDH, NNT, ZNF41, GRAMD1B, FAM81A, MICAL2, PRKCB, USP8, FAM222B, CNOT10, PCMTD1, NKTR, KIAA0825, DENND5A, PCNX2, PPM1E, TARBP1, CENATAC, USP32, TPTEP2-CSNK1E, LHPP, GRIN2D, BACH2, BCL11B, GIPC1, UBE2G2, RAD54L2, SIPA1L1, SF1, SAMD5, EXOC1, WLS, SPG11, ABCA10, CREBBP, COL12A1, WDR20, LMAN1, ZNF487, CACNG3, PHACTR3, PDZD2, TPM3, ZNF532, FRMPD1, ZNF292, COMMD1, FSTL4, CMSS1, ADAMTS6, FUS, BABAM2, SRSF11, EPS15L1, SLF1, AKAP7, KLHDC1, BICDL1, ZC3H12C, ZNF106, SIPA1L3, LRRC8B, CIRBP, CCDC66, KCNC1, ADAM23, ARHGAP20, TRMT9B, NFYC, MLLT10, PRMT8, GREB1, NCALD, RGS12, CCDC88A, RUBCN, PGAP1, UTRN, AEBP2, PLEKHH2, GAREM1, TAF2, PTPN9, TEAD1, ALMS1, WIPF2, ESCO1, CHKA, GABPB2, LCLAT1, RABEP1, PLAGL1, CREB5, FOXN3, LIN52, SLC25A12, USP54, GALNT11, SMIM14, FARSB, TRPM2, NOS1AP, AFAP1, ADK, BMP2K, LDAH, FBXO16, WSB1, IP6K1, SANBR, FAM171B, HACE1, SPATA7, DCLK2, UBE2O, NMD3, JAK2, MARCHF4, PNMA3, SPEN, EYA3, SRGAP2, SGK1, DMXL2, AHI1, ACTR3B, PCNX4, AFG1L, ANAPC4, KCTD8, PPP3CB, PPP6R3, RNF24, CHSY1, CRACD, KIF26B, GNPTAB, NOVA1, KCNMA1, ECPAS, SLC8A3, TTC39C, TDRD3, EML6, TRPC3, ATP9B, BEGAIN, SCFD2, MROH1, ATR, LPGAT1, RNF150, TBC1D22A, THRAP3, GSK3B, MAP3K3, FRMD5, BDP1, GABRD, SUMF1, ENTREP2, FAM20C, RNF34, TRIM33, NACC2, GABRB3, SPATA6, KCNIP1, PMS1, SRGAP1, FZD3, NIPSNAP2, OSBP2, SETBP1, DDX10, B3GALNT2, CHD9, SRSF4, EML4, MAN1A2, PHTF1, ZZEF1, MSH3, TAF15, MTFMT, KCNAB1, HOOK3, MFSD8, RIMS2, SLC2A13, TCAIM, ZNF438, PTCD3, ZCCHC17, CLSTN3, MTREX, SVOP, SLC37A1, ZC3H8, AGPS, CDH6, SIK2, OLFM2, RIMBP2, TCERG1, AUH, CERS4, SULT4A1, PITPNC1, SMG6, FAR1, NAP1L1, FGGY, RALGAPA2, DNMT3A, MACO1, CTNNBL1, YEATS2, EEFSEC, PPP6R2, SEZ6, ANO4, DPP6, MTMR3, SYT12, HGSNAT, TSPOAP1, GGT7, BCL7C, DPH6, FOCAD, GOLGA8A, ARID5B, PTPRT, RBM6, BSN, PRKAA2, GBF1, CLNS1A, MVB12B, PPHLN1, KIF21A, LMTK3, CEP43, NSD1, TMEM117, MYCBP2, TENT2, PRKRIP1, GPR155, GAB2, RHOT2, SECISBP2, CLEC2L, MRPS25, ARNT2, CAP2, GIT2, SGIP1, ADAMTS17, NPTXR, RABGAP1L, FBXW4, DUSP10, MON2, SHC3, ZMYM5, SNRNP70, AJAP1

Column: pone.0278155.s001.xlsx-Down-reg_DEG-In-SST
Genes (233): HDAC4, NAALADL2, BDH1, ATR, SPIDR, PDE4B, KLF12, ZNF462, OSBPL6, GABRB3, GRIA3, NOS1AP, PCM1, ELAPOR1, GPC1, SIPA1L1, BACH2, BAALC, DNM1, KIAA0232, DNAAF9, TOX2, RNF111, HSD17B4, PTCHD4, STRBP, NLGN1, GGT7, KLHDC10, DPH6, CDC14B, RIC3, OSBP2, SHC3, GRID1, CNTNAP5, RANBP17, SERGEF, CMTM8, ARHGAP10, QTRT1, SUMF1, TMCC1, HECTD2, PEX5L, PLXNA4, PGP, CACNA1A, WSB1, NTRK3, COL25A1, ILDR2, PRMT8, GABBR2, LRRN2, RASGRF2, SPATA7, MAPK8, SLC8A3, KIAA1217, CCSER2, TRAPPC9, SYT14, MROH1, MARCHF4, PITPNC1, HGSNAT, TMEM132D, SCN2A, CAMK1D, GATAD2B, ACYP2, EVA1C, JARID2, PTPN9, MPPED1, LRP8, GSK3B, ATXN1, SCLT1, KLHL32, SORBS2, TMEM108, CACNG3, TIAM1, SLC35F3, OSBPL10, HDAC8, MACF1, CDH9, GOLGA8B, ZNF385D, NFE2L2, SAMD4A, TMEM178B, TASP1, GPR137C, SLC24A3, PRKG2, MLLT10, VPS35L, ZBTB20, ARIH2, INVS, ITFG1, PTPRE, TBC1D22A, CYRIB, DLGAP4, CYFIP1, SLC13A3, GMDS, ZKSCAN1, SREBF2, SRRM4, CLEC16A, KCNIP1, PHKB, MAST4, GAP43, ZNF518A, SH3PXD2A, NETO2, PDE8A, ADCY2, SCAMP5, PIGL, MAPK8IP3, WDPCP, TULP4, SOX5, TCAIM, EXOC7, SLC4A8, RCAN2, ZNF608, DNMT3A, TOX3, KCND3, MAP1LC3A, TRAK1, VPS53, EYS, ANKRD44, ALK, EML6, TARBP1, NEO1, SIPA1L3, BICDL1, FNBP4, CYTH3, LRRFIP1, HOMER1, SCFD2, FAM110B, SUGP2, DAB1, UGGT2, UBAC2, PRKCE, ZFR2, ATP2B2, RPH3A, RNF24, FHOD3, TRANK1, PRKRIP1, R3HDM2, RASA2, PDE7A, MAP3K13, SPRED2, MATCAP1, PCNX4, ANTXR1, NFX1, SCAI, TDRD3, NEK10, WLS, TANGO6, RABGAP1L, ZHX3, ANO4, SFPQ, APC, BABAM2, DLC1, MICAL2, CCDC57, TFCP2, MPDZ, ULK4, DENND2B, SHANK2, GRAMD1B, PLPPR4, BCAS3, PCNX2, EYA4, TLK1, ITGA9, GIT2, AKAP8L, TYW1, RIMBP2, GAB2, ENAH, TRIM67, SIL1, FRMD4B, ETV6, GRIP2, SPRED1, BCL2, ANKAR, CPLANE1, UNC13A, ICA1, MNAT1, CENATAC, MTSS1, INO80, VPS9D1, GALNT11, BRAF, PRKCB, PTPRO, PTPRJ, GBF1, TEAD1, PDZRN4

Column: pone.0278155.s001.xlsx-Down-reg_DEG-Ast
Genes (101): TMEM232, EMID1, PLPP3, ANKAR, ACOT11, MOK, LIFR, CRADD, GDAP1, GRAMD1B, ADD3, ECHDC2, PLEKHA6, ARNT2, APPL2, ELOVL2, DNAAF9, OSBPL6, ADK, CRB1, RNF182, RFTN2, CDH10, ERI3, SCLT1, TPCN1, FGFR3, BRINP1, DYNC2H1, HIP1R, DDAH1, EPHB1, EYA1, MYO6, ACACA, CEP85L, RASSF4, CALN1, PIK3C2A, NALF1, MBOAT2, ZNF609, CAMKMT, ARHGAP31, NKTR, MEGF10, SOBP, C2orf72, BCAR3, EFR3B, MPPED2, SLC6A1, TMEM144, CIRBP, ZHX3, CAMK2G, NAALADL2, RERG, WASF3, TMEM108, NCKAP5, DYNC2I1, SNTA1, PRTFDC1, KAT2B, ANTXR1, RBM26, GARNL3, MGAT4C, SPATA6, NTM, APCDD1, SFPQ, GABRA2, TET1, TOM1L2, ZNF518A, FGFR2, MBD5, KNDC1, MYO10, WDR17, ZNF98, TAOK3, GRIN2C, KIAA1958, DAAM2, CSGALNACT1, PHYHIPL, RHOJ, RGS7, BMP7, DMD, REPS1, ZNF532, SON, SPTBN1, LMO3, POU2F1, BICC1, TDRD3

Column: pone.0278155.s001.xlsx-Down-reg_DEG-OPC
Genes (42): ASTN2, SCN1A, GRIA3, ACAP3, RPL13, NKAIN3, KAZN, MTSS1, SMAD3, MITF, NTN1, PREX2, TNK2, PID1, CASK, SPG7, PSD3, COL5A3, TMEM108, DENND2A, SETBP1, SPATA6, AGAP1, MPZL1, LRP1, KIF26B, SEL1L3, CACNG4, COL4A3, COL9A2, FARS2, OSBPL6, NLGN3, GRAMD2B, CACNA1A, RGS7, SFPQ, SH3D19, GPR37L1, CYRIB, FRMD4B, FARP2

Column: pone.0278155.s001.xlsx-Down-reg_DEG-Oli
Genes (23): SLC25A13, SEC14L5, MBP, MACROD2, RASGRF2, SRCIN1, ABCA2, PPP1R12B, PDE8A, MVB12B, FA2H, ANKS1B, DAAM2, LDB3, SLC24A2, MAGI1, COBL, SEMA4D, TJP1, GSN, PLEKHH1, MYO1D, ST18
